Paper: PMC5703999
Source: Rummagene, which extracts columns of genes from supplementary tables. Genes are given as human symbols even where the study used another organism, and not in the table's order.

Column: 41598_2017_Article_16578.nxml--Strains_Plasmids
Genes (7): EPHB3, EPHA8, EPHB2, EPHB1, EPHA4, EPHA3, EPHA5
